Paper: PMC4519426
Gene lists read by software from the paper's tables and supplementary files (Rummagene). Names were converted to human gene symbols, whatever the organism studied; row order is not kept.

Column: v1.xml-Table_1-Gene_name
Genes (21): AOPEP, CDH23, COL5A1, DCHS1, IVNS1ABP, METRNL, NEBL, PLXDC2, PTPRG, RALGDS, RARB, RASA3, RNF44, ROR2, SFMBT2, SMOC2, SOX5, SPSB1, ST6GALNAC4, TMEM204, WTAP
